Paper: PMC13799859
Source: Rummagene, which extracts columns of genes from supplementary tables. Genes are given as human symbols even where the study used another organism, and not in the table's order.

Column: v1.xml-Table_A1-Gene; v1.xml-Table_1-Gene
Genes (5): GAPDH MLKL PGAM5 RIPK1 RIPK3
